Paper: PMC11463846
Source: Rummagene, which extracts columns of genes from supplementary tables. Genes are given as human symbols even where the study used another organism, and not in the table's order.

Column: IJMR-159-6-689-SM1.pdf-6-Region
Genes (9): HP, TG, C4B, UPP1, THPO, EDAR, HJV, PPP1CB, SLC14A1
